Source: Rummagene, which extracts columns of genes from supplementary tables. Genes are given as human symbols even where the study used another organism, and not in the table's order.

Genes (12): CMKLR1, KCNMB2, DLC1, COMMD10, IRF2BP2, SURF6, NLRC5, NMUR2, OSBP2, MSRA, RGS7, GALNT13
Column: v1.xml-Table_1-Genes

Genes (7): AGAP1, CACNA1C, TCF4, HLA-C, MMP16, CSMD1, PTBP2
Column: v1.xml-Table_2-Unnamed_11

Paper: PMC3724337
